Paper: PMC4955681
Gene lists read by software from the paper's tables and supplementary files (Rummagene). Names were converted to human gene symbols, whatever the organism studied; row order is not kept.

Column: v1.xml-Table_1-Symbol
Genes (12): TLN2, PRKCA, TNC, CHST11, CDKL2, COL4A4, RGS16, AVEN, HYOU1, ARPC5L, CTSB, CHST3

Column: v1.xml-Table_2-Gene_Symbol
Genes (12): MTA1, AVEN, CDKL2, COL4A4, ARPC5L, TNC, CTSB, RGS16, PARP6, PRKCA, HYOU1, TLN2
